Paper: PMC5643096
Source: Rummagene, which extracts columns of genes from supplementary tables. Genes are given as human symbols even where the study used another organism, and not in the table's order.

Column: elife-25884-supp1.xlsx-Table_S1_Accelerated-Supplemental_Table_S1_Subterranean-accelerated_Genes
Caption: genes similarly contains a large proportion that are related to vision and external tissues (**Supplementary file 1**)  Subterranean-accelerated genesThe genome-wide ranking of genes whose rates are positively associated with the subterranean branches was identified on the basis of the Mann-Whitney U test p-values (column 2) that were significant at a FDR of 15% under a permutation-based FDR correction procedure (column 3). Other columns list brief gene descriptions (4), known biological function (5), tissue specificity if any (6), known disease links (7), the predominant evolutionary mode on subterranean branches as decided with codon models (8, see Materials and methods), and the subterranean species containing genetic lesions in the corresponding protein-coding sequences (9)
Genes (58): ABCC9, AGER, ATP5MC2, B3GNT4, BTBD7, CACNA1F, CNGA1, COL4A3, COL4A4, COL4A5, CPEB2, CRYBA1, CRYBB1, CRYBB2, CRYBB3, CRYGC, CRYGS, DPCD, DPY19L1, GBX2, GLIPR2, GNAT1, GNB3, GPBAR1, GPHRA, GPHRB, GRM6, ITLN2, KLHDC3, KRT12, KRT81, KRT9, KRTAP17-1, LCTL, LGSN, LIM2, MIA, MPP4, NRL, PARD3B, PITX2, PLAAT1, PLPP2, POMP, RAD54L, RBM42, RGS7, RNF220, ROM1, RRH, RS1, SKIC2, STX3, TATDN1, TFPT, VAX2, VPS39, WDFY1

Column: elife-25884-supp5.xlsx-Table_S5_Positive_selection-Supplemental_Table_S5_Results_of_codeml_tests_for_positive_selection_in_Subterranean-accelerated_genes; elife-25884-supp6.xlsx-Table_S6_Pseudogenes-Supplemental_Table_S6_Pseudogene_Study
Caption: in favor of a model allowing positive selection (dN/dS > 1) on subterranean branches (**Supplementary file 5**)  Results of codeml tests for positive selection in subterranean-accelerated genesThis table presents the results for the mole-accelerated genes from five codon models and the likelihood ratio tests between them. Columns B – T present the branch-site models and tests with their log likelihood values, the likelihood ratio tests between them (see Materials and methods), and some of the estimated parameters for background (conserved) and foreground (subterranean) branches (Zhang et al., 2005). Columns V – AC present the results of the pan-mammalian tests for positive selection using the sites models (M8A and M8) (Swanson et al., 2003; Yang, 2007)
Genes (56): ABCC9, AGER, ATP5MC2, B3GNT4, BTBD7, CACNA1F, CNGA1, COL4A4, CPEB2, CRYBA1, CRYBB1, CRYBB2, CRYBB3, CRYGC, CRYGS, DPCD, DPY19L1, GBX2, GLIPR2, GNAT1, GNB3, GPBAR1, GPHRA, GPHRB, GRM6, ITLN2, KLHDC3, KRT12, KRT81, KRT9, KRTAP17-1, LCTL, LGSN, LIM2, MIA, MPP4, NRL, PARD3B, PITX2, PLAAT1, PLPP2, POMP, RAD54L, RBM42, RGS7, RNF220, ROM1, RRH, RS1, SKIC2, STX3, TATDN1, TFPT, VAX2, VPS39, WDFY1

Column: elife-25884-supp5.xlsx-Table_S5_Positive_selection-Unnamed_21
Genes (55): ABCC9, AGER, ATP5MC2, B3GNT4, BTBD7, CACNA1F, CNGA1, COL4A4, CRYBA1, CRYBB1, CRYBB2, CRYBB3, CRYGC, CRYGS, DPCD, DPY19L1, GBX2, GLIPR2, GNAT1, GNB3, GPBAR1, GPHRA, GPHRB, GRM6, ITLN2, KLHDC3, KRT12, KRT81, KRT9, KRTAP17-1, LCTL, LGSN, LIM2, MIA, MPP4, NRL, PARD3B, PITX2, PLAAT1, PLPP2, POMP, RAD54L, RBM42, RGS7, RNF220, ROM1, RRH, RS1, SKIC2, STX3, TATDN1, TFPT, VAX2, VPS39, WDFY1

Column: elife-25884-supp7.xlsx-Table_S7_Development-Supplemental_Table_S7_Eye_developmental_gene_evolutionary_rates
Caption: tissues. Using literature, we also compiled a set of 71 important eye developmental genes (**Supplementary file 7**)  Eye developmental gene evolutionary rates.This table presents the evolutionary rates of the 71 eye developmental genes. For each gene (column 1), we performed a branch-site selection model analysis to estimate two different values of dN/dS – one for the four subterranean branches on the tree (3), and one for the rest of the branches (2, see Materials and methods). The mole-acceleration is calculated as the difference between these two values (4). Column 5 indicates whether the gene was identified as a subterranean-accelerated gene using the RER methods, and column 6 lists the refSeq summary
Genes (70): ALDH3A1, BMP4, BMP7, CDH11, CHRDL1, CITED2, CRX, CYP1B1, DLX1, DLX2, ELF3, FGF1, FGFR2, FOXC1, FOXC2, FOXE3, FOXN4, FZD4, FZD6, FZD7, GAS1, HES1, HES5, KLF4, KLF5, KLF6, LHX2, LUM, MAF, MEIS1, MEIS2, MITF, MSX1, NBL1, NEUROD4, NOTCH1, NOTCH2, NR2F2, NRL, ONECUT1, OTX2, PAX2, PAX6, PITX2, PITX3, PROX1, PTF1A, RAX, RORB, SFRP1, SHH, SIX3, SMAD1, SMAD5, SOX2, SOX3, SOX8, SOX9, SP1, SPDEF, TBX5, TKT, TYR, VAX1, VAX2, VSX2, WNT16, WNT2B, WNT5A, WNT9A

Column: elife-25884-supp9.xlsx-Table_S9_Transcription_Factors-Supplemental_Table_S9_Transcription_Factors_utilized_for_genome-wide_scan_for_convergently_accelerated_non-coding_elements
Caption: evidence of expression in eye (the Other set), which includes Hoxa9, Pax8 and Sox13 (**Supplementary file 9**)  Transcription factor genes utilized for genome-wide scan for convergently accelerated non-coding elementsThis table presents the two sets of transcription factor genes used to scan for convergently accelerated non-coding elements. TF genes in the Eye set, were compiled based on a literature survey of their eye developmental role (column 2). Column 3 lists the refSeq summary. Similarly, the tissue-specificity of TF genes belonging to the ‘Other’ set is provided in column 2 of the second table
Genes (40): BMP4, BMP7, CEBPE, EGR2, ESR1, FGF2, FOXC1, FOXE3, GATA3, GCM1, HESX1, HIF3A, HNF4A, HOXA9, KLF1, KLF6, LHX2, MEOX2, MITF, MYF6, NR2C1, OTX2, PAX1, PAX2, PAX6, PAX8, PROX1, PRRX1, RAX, RORC, SHH, SIX3, SIX6, SOX13, SOX17, TBX21, TCF7, VAX1, VAX2, VSX2

Column: elife-25884-supp3.xlsx-Table_S3_Decelerated-Supplemental_Table_S3_Subterranean-decelerated_Genes
Caption: genes that evolved at significantly slower rates in subterranean species than in other mammals (**Supplementary file 3**)  Subterranean-decelerated genesThe genome-wide ranking of genes whose rates are negatively associated with the subterranean branches was identified based on the Mann-Whitney U test p-values (column 2) that are significant at a FDR of 15% under a permutation-based FDR correction procedure (column 3). Column 4 lists brief gene descriptions
Genes (1268): A2M, AADACL2, AADAT, AAGAB, AASDHPPT, ABCC2, ABCC5, ABCG2, ABHD12, ABHD14A, ABHD17A, ABTB1, ACAA2, ACACB, ACADSB, ACADVL, ACBD6, ACER1, ACER3, ACKR1, ACP7, ACSBG1, ACSF2, ACSM2B, ACSS1, ACTBL2, ACTN1, ADAM20, ADAMTS14, ADAMTS8, ADARB2, ADCK1, ADCY3, ADCY4, ADD1, ADGRF3, ADIRF, AFF3, AGBL5, AGPAT4, AHSA1, AKAP12, AKAP8, AKR7A3, ALAS1, ALDH1L1, ALDH3B2, ALKBH5, ALKBH8, ALOX12B, ALOXE3, ALPK2, ALPK3, ALPL, AMBN, AMER3, AMMECR1, AMOT, AMOTL2, AMPD2, AMZ1, ANKDD1A, ANKK1, ANKLE1, ANKMY2, ANKRD13D, ANKRD26, ANKRD37, ANKRD55, ANKRD61, ANKRD63, ANKUB1, ANO5, AP4S1, AP5Z1, APCS, APH1B, APOC3, APOE, APOL6, APRT, AQP9, AREG, ARFGEF3, ARFIP2, ARHGAP20, ARHGAP32, ARHGAP42, ARL14EPL, ARL6, ARMC2, ARMCX1, ARPP21, ARX, ASB2, ASB9, ATF4, ATF5, ATG4A, ATL3, ATN1, ATP13A3, ATP6V1B1, ATP6V1E1, ATP8B3, ATXN1L, B3GAT1, B3GNT2, BACH2, BAP1, BCAM, BCAS2, BCL2L11, BCL7A, BCOR, BDH2, BEND3, BEST3, BHLHE41, BHMT2, BMP2, BNIP2, BORCS5, BORCS7, BRAP, BRD1, BRF2, BRINP3, BTBD3, BTD, BZW1, C10orf62, C12orf60, C19orf38, C1QBP, C1orf35, C20orf173, C21orf58, C22orf23, C2orf42, C6orf118, C9orf153, CA12, CACNA1E, CACNA1S, CACNG1, CADM4, CAGE1, CALCR, CALHM5, CALML3, CALY, CAMKMT, CAPN7, CAPZB, CARD9, CARF, CARS1, CASK, CASP14, CATSPER1, CATSPER3, CATSPERQ, CCDC110, CCDC116, CCDC149, CCDC178, CCDC71, CCDC77, CCDC83, CCDC88C, CCDC89, CCKAR, CCN2, CCN6, CCNP, CD34, CDC14B, CDC34, CDC42EP3, CDH24, CDH3, CDHR4, CDYL2, CEBPE, CENPU, CEP350, CERS1, CFAP161, CFAP206, CFAP251, CFAP65, CFAP73, CFAP95, CHAF1A, CHAF1B, CHD1, CHLSN, CHMP1B, CHMP2B, CHMP4B, CHMP7, CHORDC1, CHPF2, CHST12, CHST8, CIMAP3, CIPC, CIRSR, CITED1, CKAP2L, CLDN5, CLDND1, CLEC18A, CLEC1A, CLHC1, CLIC6, CLPX, CMKLR2, CNNM4, CNPY4, CNTN1, CNTN4, CNTN6, CNTNAP3B, COA5, COL28A1, COPA, COQ10B, COQ3, COX19, COX6C, COX7A2L, COX7B, CP, CPA2, CPEB4, CPNE7, CPSF6, CPT1A, CPT2, CRABP1, CRACDL, CREBZF, CRYZ, CSN1S1, CSNK1E, CSTF2, CTNS, CTR9, CTRL, CTSG, CTSH, CTSV, CTXN1, CUL7, CX3CL1, CYB5D1, CYP1A1, CYP1A2, CYP4F22, DBR1, DCLK3, DCP1B, DCPS, DCUN1D4, DDAH1, DDI2, DDR2, DDX18, DEDD, DEFB103A, DEGS2, DEPDC1B, DGKE, DGKH, DHRS11, DHRS7, DHRS9, DHX33, DIP2A, DIP2C, DIPK1B, DISP2, DKK1, DLEC1, DLL1, DLST, DMP1, DNAH9, DNAJB13, DNAJC15, DNM3, DNPEP, DOCK4, DOK4, DPP8, DRC7, DRD1, DSC1, DUSP18, DUSP6, DVL2, DYNC2LI1, DYNLT3, E2F7, ECHDC3, EDA, EDEM3, EEF1AKMT1, EEFSEC, EFCAB10, EFCAB14, EFCAB3, EFCAB9, EFHC1, EHD3, EID1, EIF4E1B, EIF4EBP1, EIF4EBP3, ELAVL3, ELF3, ELMOD1, EMB, EMC7, EML6, ENAM, ENSA, EPCIP, EPGN, EPHB1, EPHX3, EPPK1, EPS8L2, ERF, ERICH6, ERLN, ESAM, ESRRB, ESYT3, EVX1, EXOC3L1, EXOG, F13B, FAAH, FABP9, FADS6, FAF2, FAIM2, FAM124A, FAM187B, FAM20C, FAM219B, FAM222A, FAM50B, FAM81B, FBLL1, FBXL13, FBXL18, FBXL6, FBXO28, FBXW8, FDXR, FEV, FGF5, FGFR1, FHIT, FLCN, FLOT2, FLRT3, FMC1-LUC7L2, FMO1, FMO4, FNDC5, FNDC9, FOS, FOXD3, FOXI1, FOXI3, FOXO1, FOXO3, FOXQ1, FOXRED1, FRRS1, FSAF1, FTL, FUBP1, FUCA1, FUT2, FXN, FXYD6-FXYD2, FYRD1, GAB2, GADD45A, GAK, GALNT15, GALNT16, GALR1, GAMT, GAN, GAPDH, GATA1, GATA3, GBE1, GBP5, GCG, GCGR, GCNT4, GEMIN8, GGT1, GHSR, GIN1, GJB2, GK, GK2, GLB1L, GLB1L2, GLI3, GLI4, GLOD4, GLOD5, GNA15, GNPDA2, GPD2, GPER1, GPM6A, GPNMB, GPR108, GPR139, GPR146, GPR148, GPR155, GPR161, GPR176, GPR26, GPR52, GPR63, GPR75, GPR87, GPR88, GPRC5B, GPRIN1, GPRIN3, GPS2, GRHPR, GRM5, GSTA1, GSTA2, GSTA5, GSTM5, GSTZ1, GTF2IRD1, GTF3C6, GTPBP10, GZF1, H2AC12, H2AC7, H2AX, H2BC1, HAAO, HACD3, HBG1, HBQ1, HCFC1R1, HCN1, HEATR4, HECA, HEG1, HELZ2, HENMT1, HEPACAM2, HINT1, HIRA, HIVEP2, HIVEP3, HLTF, HMCN1, HMGB1, HMGCR, HNRNPA0, HNRNPM, HOMER2, HOXA7, HOXB3, HOXB5, HOXB9, HP, HPR, HRCT1, HRH2, HS2ST1, HSF1, HTR1B, HTR1D, HTR6, HTR7, HUNK, IBA57, IBSP, ICE2, IDI1, IDUA, IFT43, IFT88, IGDCC3, IGFBP2, IGFBPL1, IGSF10, IGSF9B, IKBKB, IKZF1, IL10RA, IL1RN, IL20, IL24, IL26, IL27RA, IL36R, IL4, IMMT, INHA, INHBA, INHBB, INPP5K, INSYN2B, INTS8, IPO4, IQCE, IQUB, ISYNA1, ITIH2, ITIH3, ITIH5, ITPA, ITPRIPL1, ITSN1, JAG1, JAM3, JDP2, JHY, JPH1, KBTBD12, KBTBD6, KCNA7, KCNC1, KCNG3, KCNG4, KCNJ10, KCNK10, KCNK12, KCNK13, KCNMB3, KCNU1, KDM3A, KDM5B, KDSR, KGD4, KIAA0040, KIAA1143, KIAA1191, KIF24, KIF4A, KLB, KLF9, KLHDC8A, KLHDC8B, KLHL13, KLHL14, KLHL41, KLK10, KMT2A, KMT5A, KMT5C, KNDC1, KRAS, KRT2, KRT74, KRT82, KSR1, KY, LACTB2, LAMP3, LATS2, LCN2, LDHB, LEO1, LEP, LGR6, LIPM, LMAN2L, LMTK1, LNPEP, LOXL2, LOXL4, LPL, LRATD1, LRP10, LRP2, LRRC15, LRRC30, LRRC32, LRRC34, LRRC42, LRRC59, LRRC75A, LRRD1, LRRTM1, LRRTM4, LRTM2, LSM1, LYG2, LYPD3, M6PR, MAGEB17, MAML1, MAN1C1, MAN2B1, MAP1B, MAP3K1, MAP3K19, MAP3K5, MAP4K3, MAP6, MAP7D3, MAPK1, MAPK15, MAST4, MAX, MBOAT4, MBOAT7, MCF2L, MCM3AP, MED12L, MED25, MED26, METTL16, METTL21A, METTL4, MFSD6L, MGAT1, MGP, MICAL2, MICAL3, MIEF2, MIER2, MIF, MIF4GD, MISO1, MLLT1, MMD2, MMP20, MMUT, MNMIP1, MORN2, MOS, MPDU1, MPLKIP, MPZL1, MRAS, MRGPRD, MROH6, MROH8, MRPL42, MSANTD4, MSTN, MT4, MTFR1L, MTG1, MTMR3, MTURN, MUSK, MXD4, MYH11, MYH8, MYO18A, MYOC, MYT1, NAB1, NACC1, NAF1, NAT8, NAV1, NAXE, NCAM1, NCAN, NCAPD3, NCAPG, NCDN, NDC80, NDFIP2, NDP, NECAP1, NECTIN4, NEU4, NFATC2, NHLH1, NHSL1, NIBAN1, NIPSNAP3B, NKPD1, NKX6-2, NMRK1, NMS, NMT2, NOD1, NODAL, NOG, NOP58, NOVA2, NPAS1, NPAS2, NPAT, NPY1R, NR3C2, NRG2, NRXN1, NSD1, NSD2, NSFL1C, NSG2, NTN1, NUDT11, NUDT15, NUDT18, NUFIP1, NUP85, NUPR2, NXT2, OAZ1, ODAD3, OLFML2B, OR11H6, OR1E2, OR1J4, OR1L4, OR1N1, OR1Q1, OR2A7, OR2F1, OR2F2, OR2T6, OR2W1, OR4A15, OR4B1, OR4F17, OR4F5, OR4F6, OR4K15, OR4K17, OR51B5, OR51G1, OR52A5, OR5C1, OR5D16, OR5H1, OR5K2, OR5K3, OR5L1, OR5M10, OR6K6, OR6Y1, OR7C2, OR8A1, OR8D4, OR9G9, OSCP1, OTUD5, OTX1, OVCA2, OXSM, OXT, P2RY12, P2RY14, P2RY2, PACRG, PAG1, PAIP1, PAK1, PAPPA, PAPPA2, PARP3, PARP6, PAX5, PAX9, PCDHB7, PCDHB8, PCLAF, PCNT, PCSK1N, PCSK7, PCTP, PCYOX1, PDIA5, PDZRN3, PEMT, PENK, PFDN2, PFKP, PGPEP1, PHLDA1, PHLDA3, PHOX2B, PIAS4, PIGC, PIGO, PIGY, PIK3CB, PIK3R6, PITRM1, PKD2, PLA2G2E, PLA2G2F, PLAG1, PLCD4, PLCH1, PLEKHH2, PLIN3, PMPCA, PODXL, POGK, POLI, POLN, POLR1A, POLR1H, PON1, POP1, POPDC3, POU2F3, POU3F2, PPIB, PPM1B, PPP1R12B, PRAG1, PRDM1, PRDM10, PRDM14, PREPL, PRKAA2, PRKACA, PRKAR1B, PRKG1, PRMT2IP, PROC, PROK1, PROM2, PROSER2, PROX2, PRPS1L1, PRPSAP2, PRR11, PSMB3, PSMG2, PSRC1, PTBP3, PTGR2, PTGR3, PTH1R, PTK6, PTMS, PTPN12, PTX3, PWWP3B, PYGO2, QTRT1, RAB11FIP1, RAB2B, RAB3C, RAC1, RADIL, RAG1, RAI1, RALGPS2, RANBP1, RARB, RARS1, RASD1, RB1CC1, RBM17, RBM19, RBM3, RBMS2, RBPMS, RBPMS2, RCHY1, REL, REN, REST, REV1, RFTN1, RGL1, RGMA, RGS22, RGS4, RHBDL2, RHOD, RIN2, RLN3, RNASE1, RNASE6, RNASE7, RNF152, RNF169, RNF180, RNF181, RNF182, RNF185, RNF213, RNF214, RP2, RP9, RPA4, RPL13A, RPP40, RPRD1A, RPS6KL1, RSPH10B2, RTEL1, RTL1, RTN4, RUVBL2, RXRG, SACK1A, SACK1D, SAMD13, SAMD5, SASS6, SCD5, SCML2, SCN5A, SCUBE2, SCYL3, SDC2, SDS, SEC14L2, SEC14L4, SELE, SEMA3F, SERPINA10, SERPINA3, SERPINB7, SERPINC1, SESN1, SF3A2, SF3B2, SF3B3, SFMBT1, SFMBT2, SFN, SFTA2, SFTPC, SGTA, SH3BP5, SH3GL1, SH3GL3, SHC2, SHISAL2B, SHMT1, SHROOM3, SIDT1, SIK1, SIRT3, SIX5, SKA1, SLBP, SLC10A4, SLC13A2, SLC16A11, SLC16A2, SLC16A5, SLC17A2, SLC19A1, SLC19A2, SLC1A6, SLC20A2, SLC22A12, SLC22A5, SLC23A3, SLC25A29, SLC25A40, SLC25A44, SLC25A5, SLC27A6, SLC29A4, SLC2A11, SLC2A4, SLC2A4RG, SLC33A1, SLC34A1, SLC34A2, SLC35G1, SLC37A2, SLC38A3, SLC38A9, SLC39A3, SLC39A4, SLC5A12, SLC60A1, SLC6A1, SLC6A12, SLC6A15, SLC6A18, SLC71A2, SLC7A4, SLC8A1, SLCO2A1, SLIT3, SLU7, SMARCAD1, SMIM29, SNAI1, SNPH, SNRPN, SNX10, SNX19, SNX25, SNX31, SOD3, SOX15, SP8, SP9, SPATA19, SPATC1, SPCS1, SPDL1, SPECC1, SPMIP4, SPPL2C, SREK1IP1, SRP68, SRR, STAB1, STAT1, STC2, STIP1, STK10, STK32C, STPG3, STPG4, STRAP, STRC, STS, SUB1, SUDS3, SULT1C2, SULT4A1, SUN1, SV2C, SYNGR2, SYPL2, SZRD1, TAAR5, TAC1, TAC4, TACC3, TAS1R2, TAS1R3, TAS2R60, TBATA, TBC1D16, TBC1D2, TBC1D2B, TBC1D31, TBCB, TBR1, TBX19, TBX3, TBXT, TCAF1, TCF21, TCIM, TCN2, TENM2, TERT, TET3, TEX15, TEX26, TFAP2C, TFDP2, TFE3, TGFA, TGFBR3, TGM3, TGM6, TGS1, THADA, THAP9, THRB, THRSP, THSD1, THUMPD2, THY1, THYN1, TIGAR, TIMCC, TIMM8A, TINF2, TJP1, TK1, TLCD3A, TLE5, TLK2, TLR9, TLX3, TMEM121B, TMEM126A, TMEM132E, TMEM143, TMEM161A, TMEM165, TMEM170B, TMEM175, TMEM177, TMEM178A, TMEM184A, TMEM198, TMEM205, TMEM225, TMEM252, TMEM272, TMEM52, TMEM97, TMPRSS11D, TMPRSS11F, TMPRSS13, TMUB1, TMX3, TNN, TNNC1, TNPO2, TOGARAM1, TOP3A, TOR1AIP1, TOR3A, TOX, TPR, TRAM1L1, TRAPPC1, TREML2, TRERF1, TRHDE, TRIM11, TRIM27, TRIM29, TRIM63, TRIM66, TRIP11, TRO, TRPC1, TRPC4, TRPC7, TRPM2, TRPM3, TRPM4, TRPM5, TRPV4, TSEN34, TSHZ3, TSKU, TSLIG1, TSPAN33, TSPYL1, TTC21A, TTC23, TTC7A, TUBA3C, TUBAL3, TUBGCP2, TULP2, TWSG1, UBA7, UBE2J2, UBE2T, UBE3D, UBQLN1, UBTD1, UBXN10, UCHL1, UGT2B11, UGT2B15, UGT2B7, UPP2, USP35, USP46, USP6NL, UTY, UVSSA, VCF1, VPREB1, VPS26B, VPS4A, VRTN, VWA3B, WDFY3, WDR37, WDR6, WDR83OS, WFDC9, WHAMM, WIZ, WNT5A, XIRP1, XKR4, XPO5, XRN1, XXYLT1, XYLB, YAE1, YBX1, YPEL4, YTHDF1, ZBED3, ZBTB10, ZBTB12, ZBTB14, ZBTB16, ZBTB2, ZBTB38, ZBTB4, ZBTB42, ZBTB5, ZBTB6, ZC3HAV1L, ZCCHC12, ZDHHC20, ZDHHC4, ZFAND2A, ZFHX2, ZFHX4, ZFP1, ZFP3, ZFP82, ZFYVE28, ZG16, ZKSCAN7, ZMYM1, ZMYM3, ZNF197, ZNF2, ZNF211, ZNF23, ZNF250, ZNF251, ZNF260, ZNF276, ZNF280A, ZNF281, ZNF287, ZNF296, ZNF3, ZNF300, ZNF384, ZNF394, ZNF426, ZNF428, ZNF462, ZNF521, ZNF567, ZNF579, ZNF609, ZNF630, ZNF667, ZNF699, ZNF74, ZNF75D, ZNF853, ZSCAN30, ZSWIM3
